Source: Rummagene, which extracts columns of genes from supplementary tables. Genes are given as human symbols even where the study used another organism, and not in the table's order.

Genes (5): ATP5PF, F2, F3, F5, F7
Column: polymers-13-01808.nxml--Code
Caption: Changes in organoleptic properties based on the concentration of olive oil are depicted in **Table 2**  Organoleptic characteristics, pH and viscosity (means ± SD, n = 3) of different formulationsPhase SeparationF1F2F3F4F5F6F7

Paper: PMC8198417
